Paper: PMC10139981 (part 1 of 2)
Gene lists read by software from the paper's tables and supplementary files (Rummagene). Names were converted to human gene symbols, whatever the organism studied; row order is not kept.

Column: mmc6.xlsx-421_genes_vs_5287_peaks-Table_S5_Potential_direct_targets_of_BRD8_related_to_Figures_3C_and_4A; mmc6.xlsx-421_genes_vs_5287_peaks-Unnamed_20
Caption: RNA-seq (Figure 3C) and the BRD8-binding sites identified 193 potential direct targets of BRD8 (**Table S5**)  Table S5. Potential direct targets of BRD8, related to Figures 3C and 4A
Genes (189): RNASEH2B SRSF3 SPAG5 SLBP GDF15 CENPH MRE11 ASPH BUD13 CHEK1 FANCG LRPPRC SIAH1 SNRPB KIF11 CHTOP TXNDC12 SPTLC1 NCAPH POLA2 ZDHHC6 SMC1A ARL6IP6 HNRNPDL PABIR1 NAP1L1 CCND1 MEF2A MCM3 FOXN2 CENPA JOSD1 ITPRIPL1 MYBL2 FBXO5 RANBP1 FANCD2 TBC1D15 TIMM10 SLC36A4 FKBP14 OGT SMARCE1 HMGB2 EEF1B2 ABHD12 UQCC2 DEK SGO1 EHBP1 PRIM1 POC1A PTEN LSM8 C5orf34 MDM4 FCF1 OTUD6B MTO1 CLIC4 FIRRM KNTC1 EXOSC9 IPO5 NEIL3 TOP2A FAM168B USE1 ARMC1 DMTF1 NUDT15 RPS16 IER3 LAMP2 MAP3K20 MCM6 HMBS TFAM SRSF6 GEN1 RAD51 SLC31A1 ESPL1 ATP1B3 TMEM167B CHEK2 MIS12 MCMBP ZNF621 MASTL MOB1A ECT2 ZBED11 TIPIN CDC20 AK3 KIF22 SMAGP LIN9 ORC2 ZNF367 HMMR GLRX2 TMEM267 PTPRH TMEM165 PRNP LMO4 AURKB SHLD2 DCTN4 PRC1 CENPM MICAL2 RAD18 CLDND1 DDX17 CDCP1 RNF6 GGH MEST MYO19 PRKAB1 DUT NCOA7 DEPDC1B MIS18BP1 MTHFD1L AP1S2 ATF5 SRP72 CENPU TSN GOLT1B SGO2 PDE8A MELK NUDT21 NELFE MAD2L1 CGGBP1 DDIT4 SPC25 ATAD5 ACAT2 SLC38A1 NCAPD3 TMBIM6 TEX10 SLC16A6 CDCA7 FTH1 DEGS1 N4BP2L2 XRCC2 DSN1 NUP35 CDCA3 ZBED8 SLC25A32 TLK1 DERA MCM7 TMEM18 SLC19A2 SPRED1 HIRIP3 RAD1 KIF2C COQ2 NDC1 NQO1 PSIP1 IL20RB NDE1 HMGB1 HSPA9 EME1 USP1 CENPV RBX1 KPNA2 GINS1 PCNP RPL15 IPMK TTK HAT1 RBBP7

Column: mmc7.xlsx-TIP60_peaks_q_0_05-Unnamed_9
Caption: of BRD8 and that of TIP60 (GSE78027)15 containing a total of 637 significant TIP60-peaks (**Table S6**)  Table S6. Significant peaks obtained from TIP60 ChIP-seq data, related to Figure 4B
Genes (541): PPIA DDX31 ZKSCAN2 POLR2D VILL DUS3L CACNG3 SLC33A2 POLE4 SLC6A9 HERPUD1 KCNN4 MAPK8IP2 ELOB TRIM65 HAUS7 RPL18A PHPT1 DDX56 PHF19 MRM1 MDM4 DIDO1 POLR3D ASNS EEF1A1 SYNGR3 TELO2 PSMC4 SNF8 CCT2 ENO1 ATAD2 ACTR3B ZFR RPS16 SNX5 SURF6 NUDT3 ARHGDIA MRPL3 VARS1 TAF15 EIF5A CSTF3 XPO4 LZTR1 RRP12 COA6 POU2F1 PFN3 MTHFD1L HMGA1 ZNF736 MTPAP LPO HNRNPD RNF145 SPRYD4 SCRT1 IARS1 EIF3B GABPB2 NOP58 HSPA9 SRSF6 CNBP DPH1 UBE2D2 RPS27L RPLP2 POLR3G DHPS KICS2 SFT2D2 LUC7L3 URI1 SUV39H2 RPSA EIF3E NOM1 MKNK2 RSRC2 YEATS4 PAICS SRPK1 DDX21 BYSL HNRNPUL1 SF3B3 SEC31A CLTC BMS1 POLD2 PCBD2 USE1 EEF1E1 PRMT5 CCT5 MTHFS TACC3 PKP4 FOXK1 UFL1 ADCYAP1R1 RPS13 EEF1B2 ABHD8 RBM33 ZNF589 QSER1 PPIL4 GTF3C2 C1orf53 ZNF23 METAP1D ARFRP1 TMEM267 RACK1 SMARCC1 TSR1 XRN2 GCFC2 ZNF507 UQCC6 MDH2 KANSL2 ADRA1D CCNE1 CSE1L GNL1 CEBPG TCERG1 CDK1 LSM14A NPM1 SNRPE ZNF574 SRSF7 UCK2 TIMM13 TENT4B NELFCD MATR3 DPAGT1 NFE2L1 PNPT1 PRPF19 CREB3L1 EZH2 ZNF33B CASC3 BAGE4 NUP155 DGCR2 C8orf33 BTF3L4 SFXN4 PREPL BTF3 TNXB UNK VMA22 RPS24 RSPH3 HINT1 GTPBP4 MORF4L1 TAF4B KLHL21 METTL21A EEF2K FBXW8 UBE2S PIGW PRELID3B FASTKD4 ANAPC7 RPL9 NFKB1 ANAPC10 NTRK1 NOL8 TMEM192 MPHOSPH10 RILPL1 CAD REPIN1 NRL LILRB4 NOLC1 LIG3 MDC1 SERBP1 IREB2 LRRC8B SMARCAD1 KPNB1 TMEM39A CDK4 UMPS CAMKK2 CDC42EP1 NCOA5 KIF9 RUVBL1 IMMP2L GCN1 SF3A2 KMT2D PPDPF DHX37 DHX30 UFC1 CSTF1 RUNX1 MTA3 RPL23A HNRNPF DYNC2I2 ACOT7 YWHAG PPAN-P2RY11 PRMT1 PARVB RANBP1 MEF2D DHX9 THUMPD3 RHOQ RPF2 ZNF598 RNF7 PPA1 RUFY3 JTB DDX5 RAD51D BIRC5 TMA16 ZNF485 EPHA10 TFAP4 ATP5MC2 RSL1D1 MTHFD2 TRUB2 NACA BCAT1 FAM216A TFAM DNPH1 CERS6 XPOT BRD2 NOP16 HSP90AB1 MUTYH METTL23 S100PBP SFPQ SNAI1 TAOK3 CARS1 WDR74 MPZL1 FBXO4 CDCA7 KIF15 ZNF282 GATAD1 HNRNPDL LRRC61 TRA2A L3HYPDH SST ANP32B SNRPD1 PPRC1 RPL22 DDX54 SNRNP35 RRM2 APRT PSME3 THAP7 MCM2 TMEM185B NEUROD4 RPL35 KCNH7 ZNF202 SLC16A1 CCT8 TOMM20 RCL1 RPL4 MAD2L1 UBAP2L TRIAP1 HNRNPH1 EIF2S3 PUS1 TOMM5 COX20 SBK1 BRWD1 RPS14 DIAPH1 MRPL42 RPS23 LDHB PFAS RRP1 ILF2 MSH5 METTL1 NUSAP1 RBM39 CSDE1 PRSS21 DDX42 CCT7 TOP1 GNL3L POLE3 BNIP2 AMPD2 CYB5R4 RPL21 INO80 BUD31 RANBP2 NME1 HK2 LARP1 LRRC24 HERC1 RPN1 SEC13 PDSS1 AHCY SND1 HEMK2 RPL7L1 MEIOSIN MRPL52 NME2 TRIP6 RPL37A MAP4 KMT5B MRPS18B METTL8 SMYD5 EIF4EBP1 RBBP6 RUSF1 RSL24D1 LMNB1 SLC9B2 TRIM27 TENT4A THNSL1 MAK16 PPP3CC ACBD6 DDX55 ZNF441 DNAJC2 ADCK1 RBM28 DDX20 RAD23B MXD3 NOL7 ALG13 KLF16 DNA2 LYPLAL1 ZNF121 ZNF785 ZNF614 DEPDC1B METAP1 G6PC3 RBL1 IGF2BP3 PABPC1 TARS1 HIRA GJA10 TBL1X AK6 AHCTF1 RPL5 IPO7 PLEKHG4 RTF1 RNF6 BZW2 SLC39A11 TRNT1 VEGFA HNRNPA1 RANGAP1 RIF1 ZSWIM2 RBM3 DYRK1A LTV1 CALM1 ZNF239 RAN ZNF629 AIMP2 MRRF SRSF3 COMTD1 CHCHD10 DIMT1 SNRPB HNRNPK EPRS1 XPO1 UBE2I CCNA2 ATP1A2 CRCP NXT1 SHCBP1 ASPM CCDC90B ZNF552 SRPRB SEC61A1 CPNE9 RPL10A CTU1 MRTO4 LRR1 CHRM2 PCF11 UFSP1 ATF4 RPS29 PUF60 ING5 RNF44 PSMD14 RPL32 UBAP2 CHD1L IGF2BP1 TMEM268 WDR4 PWP1 PPP2R3B PRDM15 SIAH1 TMEM248 TMEM9B EEF1AKMT1 DKC1 GABPB1 NUCLEOLIN PLD6 EARS2 NDUFV3 CYP51A1 CRHR2 SLC19A1 NUP35 SRSF1 THUMPD2 KIF23 SLC35F2 ZNF627 ZC3H8 DIP2A SLC7A1 RPS25 NUP42 NUMBL ANK3 ANKRD13B NAPEPLD FNBP4 PLK1 CCNB1 FUCA2 SRRM2 URB2 DCAF4 TRAP1 EXOSC7 PNO1 HNRNPH3 DCTD GART MRPL4 TCOF1 FBXL4 CLCC1 UTP25 NPHP1 RIOK1 ATP13A1 SLC25A6 FPGS ING3 PEMT ACACA WDR43 RPL30 FASN ZBTB35 NLE1 USP39 PFKP MXD1 ARF1 CPLX2 ZNF621 RPL14 ZNF558 ZNF460 DCXR ODC1 MDN1 SSBP1 PPIL1 SLC39A3 SRSF10 TSEN2 RCCD1 GDI2 COX10 ULBP1 LTAP1 DHX15

Column: mmc5.xlsx-KEGG_BRD8_down-Table_S4_KEGG_pathways_associated_with_down-regulated_genes_by_BRD8_siRNAs_related_to_Figure_3D; mmc5.xlsx-GO_BRD8_down-Table_S4_GO_terms_associated_with_down-regulated_genes_by_BRD8_siRNAs_TOP50_related_to_Figure_3D
Caption: significantly associated with down-regulated genes by BRD8-KD and TIP60-KD (FDR q-value <0.01). See also **Table S4**  Table S4. KEGG pathways and GO terms associated with genes altered by BRD8 or TIP60 siRNAs, related to Figure 3D
Genes (565): USE1 ASB1 ESYT1 CNIH4 ANP32B PCLAF NAMPT PCNP ATP6V0A2 RNF5 HAX1 POLR1D JTB DHFR DERA PBK BTF3L4 FOXN2 CEBPG TXNDC12 MYO19 UBE2C DSCC1 SMC3 RSL24D1 TMEM167B G2E3 INTS7 SLC71A2 TROAP CENPW GTPBP2 DUT LRRC42 NUP54 HJURP RRN3 ZNF621 IPMK PRKAA1 C4orf46 RFC4 CLIC4 CCNB2 LCLAT1 CENPV SLC25A32 SLC26A4 ACAT2 TEX30 MRE11 H2AZ1 ORC6 YEATS4 EDEM3 KIF22 PSIP1 USP37 CENPA CYB5R4 PRKAB1 MED14 SPCS3 CDCP1 ZWILCH GOT1 XRCC2 USP33 B4GALT6 LRPPRC PLK4 MCM6 MCM5 CGGBP1 ATF5 HMMR CENPI FCF1 PPP2R5C HPCAL4 SEL1L HSPA9 RAD18 LEPROTL1 TRPC1 PSMC3IP EIF1 CHTF18 ZNF519 SGMS1 ALG5 JOSD1 USP1 ZNF367 PLSCR1 KDSR HADH POC1A SLC38A1 FKBP5 NAE1 ITPRIP RMI1 GAS2L3 RNASEH2A ESRP1 PHTF2 SGO1 PSME1 PRIM1 ZNF639 TBC1D15 LYPLAL1 SNX10 YIPF4 RANBP1 NUF2 SLC20A1 CSNK1G3 CPAP DTYMK TPD52L2 TTK DMTF1 ATF1 YBX2 CKAP2L SRSF3 PLAU PIMREG PRIMPOL GARS1 CISD2 RBBP7 CHST1 MTO1 DEPDC1B SPAG5 PGM3 MDM4 CLDND1 NCAPH PTTG1 EEF1B2 WAC LSM8 XRCC3 SGO2 MAPK9 SAR1B MIS12 DCTN4 ZNF107 GSTO1 DNAJC9 PIGA ACBD7 CWF19L1 MIS18BP1 KPNA2 STEAP1 SCYL2 POLA2 H1-0 ZNF714 JAZF1 TMEM165 RAB6A DYNLT3 CDC6 FHL1 CSGALNACT2 ASPH DDIT3 KLHDC7B DEK ZBED11 ZNF22 GTF2A1 PABPC1L WDR62 SMAD5 CD63 VEGFA MZT1 MICAL2 CENPE RNASEH2C MT1X CCNA2 DDIAS GINS4 TLK1 ENO2 PTEN NQO1 PABIR1 DEPDC1 CEP20 AP1S2 SUMO2 ATP1B3 TAF1B FIGNL1 GLRX2 SRSF6 DDX39A NUDT21 PLA2G12A SLC9D1 SSR3 ZNF765 CFAP20 ZNF473 ZNF148 ARMC1 PFN2 FANCA RFC2 ASNS CKS1B TIMM9 GEM SLBP KDELR2 TMEM65 MASTL CAPZA2 LARP6 RNF6 NEMP1 MOB4 CCSAP MOB1A FBXO5 CLGN GEN1 EXOSC9 HIGD1A DSN1 PRPH TIPIN PIGC PPP1R35 ATF4 HMGB1 NTAQ1 NQO2 TRAIP MEA1 NPC2 ZNHIT3 ATAD5 EIF2S3 SNRPB RAD51 TRIB3 MYBL2 AK6 UBA2 CCND1 PDLIM3 ORC2 TRIP13 HMBS ECT2 N4BP2L2 SLC3A2 ASS1 SPRED1 DCK SEC11A NRAS ARG2 SARS1 SIAH1 NENF BBIP1 NCOA7 C12orf75 SRP72 MAP3K20 CHEK1 CDK1 GTF2A2 PSMG2 CCPG1 OSTM1 LYSMD2 KIF2C PLP2 CENPQ ABI2 ZNF322 DDX17 BEX2 TIMM23B XBP1 RFC3 SEPHS2 STC2 EHBP1 NT5E IKBIP ZDHHC13 IL20RB FANCI MCM4 GGH SERPINB8 IFRD1 ZNF273 FTH1 OTUD6B LIN9 RBBP4 LAT2 SLC35G2 ERRFI1 NUDT15 H2AZ2 MAPK8 TOX2 ZDHHC6 STK24 EME1 LURAP1L PLAUR RPL15 TCEA1 LYSET IFT80 PTPRH MKX MOCOS ZFAND1 AUNIP RBX1 NCAPH2 MT1E GDF15 POLR3K TEX10 NUPR1 UQCC2 LONP1 FCHO2 CNIH1 COX8A RICTOR ATF6 VEGFB DDIT4 THAP10 CENPK PKMYT1 MELK KLHL23 MZT2A SMC1A EXO1 FKBP14 TFAM TMEM41B ZBED8 AKNA NUCB2 SGTB CDC20 XPOT BUB3 HSPA13 MAD2L1 CPNE3 PLK1 CASP3 ITPRIPL1 SLC25A5 GPALPP1 FIRRM RNASEH2B CDC25C NIBAN1 BEX3 SSR1 SPRR2D PSRC1 ORMDL1 SLC16A6 TOM1L1 NARS1 MTHFD2 HSD17B11 BCL10 MCMBP CENPM MEST LAMP2 SMC4 SMARCE1 TK1 NUP35 SPC24 SMC5 ERGIC2 B3GNT5 SHLD2 FAABTP RPS16 AIG1 CDCA7 NEIL3 KNSTRN PREPL SPC25 BRD8 TRAM1 PDE8A NEDD4 TMEM14A TSEN15 MCM3 PPM1A MCUB DCUN1D1 TSN HAUS6 SPCS2 HEXB RHEBL1 TMEM38B TMEM237 GOLT1B CHTOP SMAGP THAP5 ZNF678 SPX ZNF680 CENPH UBE2T NEK2 TPT1 TMBIM6 AZIN1 FANCG SSR2 PTPDC1 HMGB2 TLCD5 CRABP2 UBE2S CHEK2 IER3 SREK1IP1 ESPL1 LMO4 SLC19A2 CDC45 CDKN3 OSGIN2 BRCA1 CBFB THSD8 MTFP1 GINS2 ARL6IP6 NCAPD3 SIVA1 SPTLC1 SLC31A1 TAP2 USP3 FANCD2 SPOPL MARS1 THAP6 TMEM106C MCM7 CAPRIN2 HNRNPDL TIMM10 AREG GINS1 EIF2S2 HIRIP3 KBTBD2 NEDD1 ZMPSTE24 AURKB PRNP FAM168B C5orf34 ZNF431 IPO5 GK COQ2 DEGS1 RAB8B RCBTB1 H1-10 NUP62CL DR1 STEAP2 TMED7 DHRS7B MEF2A SLC36A4 TOP2A PSME2 TMEM18 RAD1 LYRM2 PRC1 GPAT3 HLA-C MAL2 NDE1 POC1B PPP3R1 NAP1L1 TIFA MED30 PHF5A RBM3 GFPT1 NCKAP1 TMEM267 NDC1 METTL6 NUS1 EXOSC8 C12orf57 CDCA3 CENPU HAT1 WARS1 AK3 ABHD12 NELFE KNTC1 CENPN RYK ZFP1 OSBPL6 OGT GNG10 KIF11 TMPO ARPC5L NDC80 LAMP3 RHNO1 INHBE TMED5 MTHFD1L UBALD2 RPA3 XTBD1 MT2A PRPF3 BUD13 TYMS CCDC14 EMC9

Column: mmc5.xlsx-KEGG_TIP60_down-Table_S4_KEGG_pathways_associated_with_down-regulated_genes_by_TIP60_siRNAs_related_to_Figure_3D; mmc5.xlsx-GO_TIP60_down-Table_S4_GO_terms_associated_with_down-regulated_genes_by_TIP60_siRNAs_TOP50_related_to_Figure_3D
Genes (631): NDUFB11 SIGIRR VKORC1 PAQR5 KBTBD2 PCIF1 MORF4L2 ANP32B AASDHPPT CRIP1 CAMLG SSR1 ANXA6 TMEM237 ERO1B SPCS2 PDIA3 ASNS CD55 TMSB4X NACA UAP1 ANP32A DR1 ATL3 HSPB1 STX1A MARS1 IARS1 TMED4 GPR180 DCP2 SH3GLB1 SLC11A2 SH3TC1 UBXN4 SPX SNX3 DDX39A CLGN PMAIP1 ZNF768 ARL6IP5 IER3IP1 NTAQ1 PDIA6 RIOK3 BEX2 YIF1B RAC2 ZNF664 NDRG1 MAP1LC3B PRDX2 STC2 ASB1 PIMREG CDK1 TRNAU1AP SNX6 SPINT2 TWF2 HNRNPLL SEC24D ERP29 TNKS2 NDRG3 PRELID2 G2E3 SLC20A1 DSTN DDAH2 SLC18B1 CEP20 RNF139 PCMTD1 KCMF1 ATF4 GNG10 BEX4 LONRF1 DBP MTHFD2 AZI2 ANP32E PPP3R1 SARAF C4orf46 ZNF821 FAM114A1 LNPEP STX5 P4HA2 NT5E MTFP1 NQO2 ARRDC3 MOB4 CCNH YWHAZ DNTTIP1 SH3GLB2 PYROXD1 TMEM9 TRAM1 RSL24D1 PWWP3A SPAST SNX10 SLC43A1 HINT2 PPP2R5E SSX2IP CCNB2 CNOT10 SRA1 ECI2 SLC35G2 FADS1 COPS5 H2AZ1 MTMR6 TRAPPC2 UQCRC2 TRIM69 ME1 DRAM2 PFKP RAB33B IBTK RPN2 LARP1B CTHRC1 GRAMD1A TOM1L1 SSR3 SAT2 DEF6 HAX1 FAM204A MCFD2 SINHCAF RSBN1L NARS1 SEC63 GOLT1A BKGD HERPUD1 PPP1CB ATG3 BUD31 CYTH2 B2M DENR TRIT1 UFM1 PLEK2 APIP SLC25A36 FAM131A MRPS10 TTC7B RNF5 CNPY2 ARPP19 ZNF77 KNSTRN CDC37L1 HLA-A PYCR1 RFXANK GOLM2 MEAF6 DGKD PRDX5 AMZ2 SMARCD3 CD47 INHBE SNX14 CTH PCGF1 MIIP SRSF9 STX7 SLC1A4 ZNF275 HSPA5 ARTN TRMT112 TMEM41B MRPS35 SLC39A7 CNIH1 GNB1L EIF2AK3 WARS1 P3H3 ABI2 PPIB GPX8 SLC39A10 VEGFB PBK ICAM1 MRS2 ZMYM2 CARS1 CBARP CSNK1G3 TPD52L2 PIK3CB BUB3 POGLUT3 BOLA2-SMG1P6 GNPDA2 BLVRB SLC22A15 SOCS5 PKN1 PLPP5 SGTB PRKCI FBXO45 STUB1 CSGALNACT2 UBE2L6 NAMPT NRAS CKS1B TMED2 FKBP8 POLR1D IPPK PFDN2 TMED5 ZMPSTE24 KAT5 MCOLN3 DYNLT2B BZW1 ZFAND1 CPEB4 YEATS4 SSR2 CBX4 LARP6 CMC2 NFU1 SUMF1 GRB10 RCOR3 C12orf57 RPS6KA5 GEMIN2 CCPG1 UBE2D3 TIFA MYNN LONP1 ESYT1 MPHOSPH8 HIGD1A BTF3L4 EIF3E NABP2 XBP1 PSRC1 MEX3A HOMER3 PLEKHA2 WDR45 STK26 UBE2S CYSTM1 RAP1GDS1 CCNA2 MZT1 JUNB SURF4 EOLA2 VBP1 CBX3 PHTF2 POR EIF1 GDI1 SMIM13 UBXN1 MTMR2 CHIC2 EZH1 LRRFIP1 SLC25A30 PJA2 TCEA1 GOT1 PIP4P2 NR1D2 PLK1 MT1X VPS29 MARCHF7 MRPS30 GRB2 PABPC1L GABARAP ATP5IF1 TROAP UCHL5 CFL2 CLIC1 SERPINB6 TPD52 GSTO1 GOLGA2 RNF181 MT2A ARRB2 SEL1L RFC4 FRG1 BNIP3L ARG2 HSPA13 NUS1 HYOU1 SMC3 THAP5 GABARAPL2 SUN1 BPNT1 ZWILCH GRSF1 TIMM17B LEMD2 RB1CC1 CREB3 PHF23 INTS6 MSL1 ADH5 ST13 CISD2 CHMP4C DCTN2 CRABP2 CYP2R1 NUCB2 HSD17B11 MKKS MLPH HNRNPC PHGDH CALU UBA2 PIP5KL1 TIMM9 CUEDC2 EXOSC8 GNPNAT1 TTC33 PSME1 COPB1 GLUD1 PGRMC2 SLC39A1 METTL5 EIF2S3 SERPINE1 EIF2S2 PPP1R35 ATF1 JAZF1 ASNSD1 CHML SETD7 PUM2 SLC49A4 RNF14 CEP57 EIF4EBP1 DNAJB2 PGM3 INPPL1 SYTL1 DCK DCLK1 ULBP1 KIFC3 CD63 FAR1 TRIB3 FKBP2 KDM1A SUGT1 WDSUB1 IFT27 HTRA2 EDEM1 IFT88 CEBPG F12 RHOQ C20orf96 SNX9 CDKN3 UPP1 NIPA1 LEPROTL1 STK38L UBE2C SUMO1 TPM1 LURAP1L LMAN1 PREPL ARFGAP3 UGGT2 SPOPL ASIC1 AK2 PECR RBCK1 PSAT1 XTBD1 DENND10 TTC13 PIH1D1 RMP64 TOMM20 FXR2 YIPF2 JKAMP GMPS SRP9 KXD1 COPG1 RBBP4 ATP5F1D CEP120 C12orf75 MTX2 PTTG1 CFAP36 CALCOCO2 CNIH4 RAB5A DUSP12 SERP1 HSP90B1 WDR35 YARS1 CAP2 TMEM120B NT5C3A ENO2 RANGRF FAM177A1 TAP2 HAPSTR1 RDH11 UBB PPM1A ATP6AP1 DNASE2 LAT2 AMD1 RBBP9 ARPC5L SLC39A14 USP3 P4HB HRAS TRAPPC4 FBXL5 LARS1 MYL6B LYPD6B MVB12A PFN1 TMED10 LYSMD3 PRPSAP2 RALGPS2 PDIA4 MANF CENPK PPP1R15A TIMP2 SARS1 NDC80 UBL4A TRIQK PLAUR SLC9D1 COMT FUT1 DAD1 TSEN15 FBXL3 NUF2 GABPB1 SPIN4 AKNA TLE5 UFSP2 SPATS2L ESRP1 ATP2C2 CHD3 SEC11A DBN1 SPCS3 STYX ZNF639 MORC4 UBE2D2 BCAS4 RNF11 CEBPZOS PCK2 RCN2 STARD3NL PHF1 SNX24 MTDH RBM3 JTB GARS1 SCOC KLHDC7B MED8 DPYSL2 BLVRA RABGGTB UVRAG IDH1 LGALSL TSTD1 CACYBP STEAP1 MAP1LC3B2 ARCN1 CSNK2A1 MTFR1 ADPGK TPM2 SOCS2 UBE2M IFRD1 IFT52 SUCLG1 IRF3 GLRX PDK1 DDAH1 PDS5A ACTR3 GADD45A GTF2A1 ASF1A PRELID3B RYK TBL2 NDUFA5 PACC1 XPOT ETFA SPRYD7 CACUL1 RAB6A PLRG1 ADM2 VEGFA GFPT1 CANX RHOT1 MCAM TMEM38B DESI2 SELENOT DDIT3 SULT1A1 NCAPG STK17B SMOX HID1 THOC5 CREB3L2 CFAP20 TARS1 PPP2R5C PLA2G12A STK4 ANKRD13D SHMT2 BTG3 ARL3 MDK UBE2T VGF UBE2J1 CIBAR1 COPA PLP2 LZTFL1 NAE1 IVNS1ABP SEPHS2 SLC7A11 LCMT1 FAAP20 PPP2CA ATF6 LTAP1 SLC3A2 WRNIP1 REEP5 NEDD4 AIG1 SNAPC1 HMGN4 SMC4 CDC16 DBF4 VAMP2 ADGRG1 PSPH TRPV6 PFN2

Column: mmc5.xlsx-KEGG_BRD8_up-Table_S4_KEGG_pathways_associated_with_up-regulated_genes_by_BRD8_siRNAs_related_to_Figure_3D; mmc5.xlsx-GO_BRD8_up-Table_S4_GO_terms_associated_with_up-regulated_genes_by_BRD8_siRNAs_TOP50_related_to_Figure_3D
Genes (456): CNPPD1 UBE4A SACK1H SUPT5H DNAAF9 NEK6 PLAGL2 PRXL2B MAZ HDGF RAB36 BBOF1 BTBD9 SLC25A23 SNX8 ZFYVE26 LIMK1 RCC1L AHCYL2 CABIN1 BMP4 CALM3 AXIN2 GALNT6 PLCD3 MLLT1 SMARCD1 PTPRK SFXN3 MSLN NLN TRIM8 PIP5K1C TOMM34 SPINT1 TMEM102 KDM5A DHX29 GLG1 FAM120B TTYH3 KDM5B IQCK CBX6 PABPC1 TBC1D4 DPP3 ANKRD42 CFAP298 LPIN1 PIGS TPPP BAMBI ZDHHC7 SLC35A4 EHD1 ASB13 ANGEL1 ZC3H7B MAPK3 RANBP10 AIFM1 OGDH SOX4 MSN CHPF PLS3 KRT8 MINDY4 MICAL3 PTPRJ EIF4G1 CRIP2 VAT1 PGM2L1 L1CAM LPCAT3 FLNA DGCR2 UBQLN4 DENND4A URB1 MAPRE1 NACC1 LYPLA2 NLRX1 DES TPRG1L RAB3D RAB11FIP5 FTSJ3 TBC1D9B MEGF8 GSK3B B4GALNT3 NBEAL1 CCDC107 MAGED1 SUSD6 SLC36A1 PHACTR2 ORAI2 CERCAM ZDHHC9 DECR1 BLCAP AMPD2 ORAI3 POLR1A SOX9 DCTN1 ETV3 MARCKS NOLC1 PRRC2B ZNF385A ATG2A DHCR24 FN1 DMTN CLOCK PEX6 TRIB1 POLR3GL SCFD2 STARD7 CEP170B GRAMD4 ATXN7L3 POLR2A WDR37 CSNK1G2 MTHFR BICD2 PHF8 AP2M1 CAMKK2 GTF3C1 LUZP1 AP1B1 MCAT ARNT EHF FAM53B LRRC47 TRAFD1 MRAS BTRC FSCN1 CCDC92 MR1 TMEM250 EDC3 PODXL2 CEP250 DHX57 GAS2L1 NRBP1 EPDR1 MPI SLC17A5 PML CBX7 HSP90AB1 NECTIN1 SAMD4A PANK1 ARL6IP5 PTPN14 H2AC6 CCDC88C C1orf198 FBXW9 BCR ERC1 MORF4L1 S1PR2 ZNRF3 KCTD2 HECTD3 SH3BP5L SLC12A2 KRT18 PLEKHA8 ZBED4 POFUT3 SGPL1 GPC1 SLC2A1 NSD1 DOT1L PDCD11 ZNFX1 PNKD BBS4 SREBF2 TUBB3 TRIB2 TRAK1 HELZ2 BTBD2 NACC2 CAPNS1 ANKEF1 ACTN4 COMMD9 ATF7 STK36 QTRT2 ARFGAP2 FASN FARP2 TENT5C KIF26B CRIM1 ZBTB47 PCTP MYO18A GCN1 DYRK1B MINK1 DPCD PPME1 RXRA WDR6 RBM20 TET3 WASHC2A ACOX1 CCDC71L PAK1 MEAK7 ARHGAP23 CTXN1 BBS9 IL17RD LRCH4 LACTB KREMEN1 CDK8 SMAP2 UBA1 HIBCH POLDIP3 DAB2IP ATP10D UBN2 RTL6 TUSC2 LMTK3 KLHL20 MIDN NYNRIN MAP4 MAP4K4 TEX2 AGPAT3 USP22 TBC1D2B IFIH1 VPS16 SCAF1 CACFD1 ARID3A NUDCD3 CNN2 SEC31A CASTOR2 SEMA4F JUP GALNT7 DSTYK TARS3 PFKFB3 MGRN1 PLXNA1 PIP4K2B UNC13A CAVIN1 WDR82 ABCD1 IQCE PRR14L CYTH3 UBN1 CCDC47 SH3GL1 HSPA1B CCNK WASHC2C UBAP2 RHOB HYAL3 NCDN LAMC1 URGCP TSLIG3B VGLL4 GRIN2D PDE4A ST6GALNAC6 POM121C MYL9 BAP1 CDC42BPB FBXO10 BAZ2A DLGAP4 DNAAF3 F8A1 SNPH IFT122 TBC1D13 PLCG1 IER5 ANKRD50 LRSAM1 MLEC MAST3 QTRT1 POM121 DHX37 ABLIM1 TNK2 ABHD4 DENND4C FAM171A1 HSPG2 CERS4 MSX2 KRT19 PIK3R2 SUCLG2 ACBD5 MMP15 MYH9 PEX19 BCORL1 TNIK TUBB2A LIAT1 TGM2 AREL1 BTG2 IFT172 NHSL3 JCAD PCLO KATNIP LMLN DOCK4 STK10 MAN1A1 WASF2 EXD2 TUBB4A CDC42BPG RTKN CLIC3 CFL1 HERC1 MKNK2 SNX12 EI24 ARHGAP5 RHBDF2 UTP20 CORO1C UNC13B UBTD2 SERBP1 LOXL1 MIPEP DDX24 H2BC12 TMC8 NR2F2 PTPN21 CAPN1 TJP3 PRKACA GTF3C4 LLGL1 PLXNB1 HABP4 COPS7A ARSD OSBPL5 PSKH1 UTP14A GPI DYNLL2 EPN2 TP53INP2 SPTBN2 IFITM3 TBC1D17 HSPA1A EYA3 AP2A1 AKT1S1 NBEAL2 RAB1B NIPSNAP1 TSLIG3A RERE PPP1R9B PLEC TMEM25 VIPAS39 TMEM94 PHRF1 PSMF1 ZNF608 CGN ZNF618 PRMT2 WDR81 HEXIM1 NPTXR IFFO2 CARM1 COBL PITPNM1 EHHADH H2BC5 PREX1 CYB5R3 BLTP2 MYO10 NUCLEOLIN TUBA1A POFUT1 SNX29 MBOAT7 TTC3 TGIF2 VPS33A FBH1 GTF2F1 TRIM28 EVPL INAVA ARHGEF37 DPH1 MLLT6 RAP2B FOXK1 RNF40 PLK2 ZCCHC3 LARS2 LPCAT1 SIDT2 ZER1 CETN2
